Paper: PMC6019361
Gene lists read by software from the paper's tables and supplementary files (Rummagene). Names were converted to human gene symbols, whatever the organism studied; row order is not kept.

Column: zgfazz-17-3-243.nxml--Immune_markers
Genes (5): ERBB2, EGFR, ERCC1, BCL2, RRM1
